Paper: PMC7953577
Source: Rummagene, which extracts columns of genes from supplementary tables. Genes are given as human symbols even where the study used another organism, and not in the table's order.

Column: 12864_2021_Article_7497.nxml--Alias
Caption: differentially expressed under heat stress. To this end, we examined the expression patterns of **1**  Expression value (TPM) of genes in meiotic recombination type I and type II pathwaysMSH4MSH5ZIP4RCK/MER3PTDSHOC1/ZIP2HEI10MLH1MLH3MPA1MUS81EME1AEME1BFANCD2
Genes (8): BCS1L, CCNB1IP1, FANCD2, MLH1, MLH3, MSH4, MSH5, MUS81
